Paper: PMC10354270
Gene lists read by software from the paper's tables and supplementary files (Rummagene). Names were converted to human gene symbols, whatever the organism studied; row order is not kept.

Column: DataSheet1.xlsx-TableS2-Table_S2_The_result_of_univariate_Cox_regression_based_on_MDSC-related_genes_
Caption: Click here for additional data file
Genes (153): ICAM1, KRT6A, SFN, PNRC1, IVNS1ABP, CCRL2, SERPINB1, VCAN, NR4A3, CD44, WTAP, ATP1B3, NFE2L2, HSP90AA1, RILPL2, CD52, UPP1, SBSN, KRT14, EHD1, PERP, PFKFB3, GAPDH, IER3, ACSL1, RIPK2, PLIN2, NAMPT, EIF1, NLRP3, SLC2A3, ABL2, CCL2, S100A12, KRTDAP, SLPI, NFKB1, DDX60L, SLC43A2, FNDC3B, NFKBIZ, METRNL, TNFAIP3, DSE, FLNA, SPAG9, ACTN1, KRT1, DDIT4, ELL2, VEGFA, OASL, CXCL2, BACH1, G0S2, SOD2, SERPINA1, FTH1, ATP2B1, RDX, PIM3, FCN1, ANXA5, APLP2, STXBP2, CLEC4E, IL1RN, CNFN, SLC25A37, GPR84, EMP3, ITGA5, INHBA, TIMP1, SH3BGRL3, PI3, YWHAZ, DNAJB1, IL1A, SPRR1B, FPR1, FAM107B, BCL2A1, NFKBIA, KRT5, H3-3A, PLEK, GSTO1, KRT16, KYNU, PTGS2, CSTA, MXD1, PHLDA1, PPIF, FOSL2, PDE4B, TREM1, ZFYVE16, C5AR1, PLAUR, ANPEP, GLUL, CEBPB, CXCL3, VIM, SLC11A1, BTG1, TNFRSF1B, FABP5, SAT1, S100A9, OSM, AQP9, CCL20, ATP13A3, HES4, ETS2, S100A2, GK, CD55, INSIG1, ADM, S100A7, TNIP1, HSP90AB1, TNFAIP6, SERPINB9, OLR1, TNFAIP2, PHLDA2, ANXA1, REL, EREG, KRT6B, RNF19B, SQSTM1, RTN4, KDM6B, S100A6, HIF1A, LCP1, NINJ1, S100A8, IL1B, ALDOA, MCL1, SOCS3, SRGN, HBEGF, CFLAR, PTPRE, MARCKSL1
